Paper: PMC10579699 (part 1 of 4)
Source: Rummagene, which extracts columns of genes from supplementary tables. Genes are given as human symbols even where the study used another organism, and not in the table's order.

Column: JEM_20230707_TableS5.xlsx-B_Cells-B_Cells
Genes (230): CD83 PKIG BTBD3 SNX25 CSNK1G3 OGT RBM38 ST6GAL1 LPCAT1 CR1 ZBTB10 EBF1 CD72 CXCR5 KIAA0040 USP36 SMIM14 GRK5 CIRBP TRANK1 RASGRP2 CENPM BASP1 SMC6 EVI2B CD79A DUSP4 EIF4G3 TMED8 ARHGAP24 MKNK2 LRRK2 LSP1 FCRLA ARPC5L NUP210 MTIF2 IRAG2 AFTPH MFHAS1 PDCD4 TMEM154 TUT4 PGGHG MEF2C BCL2 NUAK2 FCRL5 GPR183 SCIMP PXK USP11 FAM76B BLOC1S2 CARD11 TMEM243 VPREB3 IFT57 SELL ATP2A3 DENND5B CD22 LPAR6 SLAMF6 KBTBD8 PRPSAP2 NAA60 RIPOR2 TMEM131L SEL1L3 HHEX ISG20 KDM4C STK26 ZBTB18 FCHSD2 TSPAN33 TLR10 RASGEF1B FAM3C CR2 EAF2 PRKD3 DMTF1 ID3 NCOA3 ITPR1 IKZF3 PLCG2 SINHCAF MDM4 MBNL3 EPC1 SNN BLNK ICOSLG CBFA2T3 IRF2BPL TERF2 MS4A1 PLEKHF2 POU2F2 FCRL1 CHD7 KLF2 TMEM156 RAB30 UBE2J1 RUFY3 CD37 BCL11A CD1C RALGPS2 ABHD17A CD40 PLEKHG1 LTB BLK RRM2B IRF4 SYK SWAP70 EIF2AK3 ANKRD33B P2RY10 BCL10 ZNF581 PDE7A HIP1R SIPA1 NSMF VAV2 RFTN1 S1PR1 PNOC KDM4B FOXO1 STRBP ITPRIPL1 SYPL1 PMEPA1 OXR1 SETDB2 PRDM2 CD19 PRKD2 RASSF3 DENND3 DDIT3 MAP4K4 IFITM1 CCDC50 DAPP1 MBTD1 RABEP2 TSC22D3 CCR6 FGD6 L3MBTL3 SS18L2 STAP1 TCF3 IL7 SESN3 BEX1 EGR3 LAT2 LRRK1 INPP5D CD79B BRD9 RCSD1 SNX11 NT5C GPC1 ABLIM1 GPR155 MEX3C GPR18 WDFY4 QSOX2 SPTBN1 PAX5 MILR1 ZNF331 MAP3K14 TREML2 TFEB SP140 RETREG1 TCF4 LIMD2 PIKFYVE FAM53B NEDD4L HELZ2 ERGIC1 RPL14 SETBP1 GGA2 PIK3C2B FCMR RRAS2 CDCA7L TBC1D9 ZNF395 WASHC4 ZNF318 SMAP2 TAF1D PARP1 CDIP1 PTPRCAP CYFIP2 BANK1 CCR7 RPS27A NFX1 DGKD RUBCNL LYN REL PHACTR1 PIK3AP1 ZNF107 PLEKHA2 SIGLEC10 PATZ1 CNTRL RUBCN

Column: JEM_20230707_TableS5.xlsx-Endothelial-Endothelial
Genes (945): CLCC1 MMP16 LRRC32 SLCO3A1 LAMC1 ENTPD1 KIAA1217 TNFSF10 SLC16A14 PCGF3 PDE8A LAMA4 FZD6 BATF2 SPRED1 MAGED2 SLC60A1 PLXNA2 BTN3A1 EVA1B SULT1C4 SPEF2 GRK5 CGNL1 PRKCE KLF4 PALMD RBMS2 CTNNB1 CTSF RNASE4 EPHX1 PTMS ACVRL1 CAVIN1 ERLIN1 CHST15 ZBED3 SHANK3 CHN1 EMID1 PDIA5 MYLK QKI EDN1 TRAM2 ARMCX1 ESAM CRIP2 AMOTL2 PARD3 GUCY1B1 SOX7 HMBOX1 MICALL1 MSRB3 CX3CL1 DDAH2 COL4A2 ETS1 BICD1 ANKRD50 KBTBD11 CTDSPL GINM1 TMCC3 PRX LAPTM4A NOL4L MPRIP CASD1 BST1 PTPRB CALCRL SORBS3 YAP1 SYNE2 NOS3 FNBP1L RDX KLF7 ZNF366 HLX PPP2R5A STXBP1 ERC1 SEMA3G HLTF TNFAIP1 ITGA9 MAP4K3 REV3L TTC28 RALGAPA1 MEF2C VIPR1 BEND7 APOD ENPP4 SERPINH1 DYNLT3 ASRGL1 ABCB1 PLTP CLIC4 RILPL1 TSPAN18 CRYBG3 ZBTB16 NECTIN2 DAG1 GIT1 RGS5 CPNE8 PIK3CA ARHGEF12 VAMP3 PPM1F FRZB HIP1 EVI5 JAG1 PLEKHG1 SBF2 TBX3 IFIT1 SMAD6 WWC3 MTUS1 CLOCK CXCL11 CAMSAP2 MYZAP STK3 GPR146 BAIAP2 SNX25 EFCC1 FLNB HYAL2 PAM KLHL2 PBX1 TPM1 LMO2 UBE2E3 SH3PXD2A MAN1C1 AP3M2 PCMTD1 FLT1 APOLD1 ITIH5 ASAP2 ANKRD37 PDZD4 RBM43 KCNMB4 SMAD1 UTRN NREP ANO10 FAM107A ITGB4 TCF7L1 ARMCX3 GBA2 TSPAN12 TRIM2 NFIA CD151 SEC14L1 ZFYVE9 CAVIN2 C1QTNF5 FBLIM1 TSPYL5 SELENON IL18BP CTNNA1 LRATD2 CEBPD PTPRG S1PR1 PCDH17 FLT4 APLNR RGS7BP EXOC6 RRBP1 ATP8B1 AASS GRB10 SLC44A2 SEMA3F ROCK2 ABHD6 ZEB1 RNF125 FAM43A ZBTB46 IFI44L TGFBR3 ANXA3 ARHGAP29 RCN1 DSTYK SMARCA1 STARD8 CTNNAL1 CSF1 HSPG2 PARVA DPY19L1 VEGFC FCGRT MARCKSL1 C1R ZNF395 NFE2L1 RFLNB ADGRL2 SLF1 CALD1 BTN2A2 EHD4 ABL2 RXFP1 UNC5B ZCCHC24 BEX4 INPP5A LIFR CD36 F2R PER3 MAPK12 TIFA B4GALT5 SOCS3 TNFRSF6B SEPTIN10 F11R CEP68 CASK KLF2 SLPI AEBP1 ITPKB YES1 CDK2 SSBP3 N4BP3 GAB1 BTN3A2 COL4A1 NOD1 SEMA6A SERPINE1 PPP2R5B TXNDC5 PODXL DLL1 RIN2 RALGAPA2 RNF168 PROS1 SGSM3 PIEZO1 EPHB4 TNS2 EMP2 FKBP9 CDH5 RIGI ELK3 HSBP1L1 CLEC3B TJP1 ZNF503 RAPGEF3 HID1 AMOTL1 MTMR2 RAB13 TUT4 PHACTR4 SIPA1L2 JAG2 PEAK1 ALPK1 GSE1 LDB2 RBMS3 CCDC85A MGP DNAJB1 SNRK PTPN12 CYYR1 S100A16 VCL MCTP1 ROBO4 CAV2 MARCKS NTN4 RAPGEF4 DNAJB4 ZNF518B FAM3C MYH10 DYNC1LI2 PRSS23 MRTFB SHROOM4 MOB2 SOX18 ELF2 NHSL2 NPDC1 PTPRK IL6ST PTK2 CHST12 CTTNBP2NL ENG KLF9 CA4 PLEKHA1 TNFRSF10A SMURF2 TMEM204 EMCN ARAP3 HEG1 PIP4K2B TNS1 WLS LEPR IGFBP7 MEF2A TLNRD1 MAML2 STAB1 TEK PALLD THSD1 TMEM100 LYVE1 MYL9 SIN3B GNG12 RAPGEF5 FERMT2 SLC12A4 STIM2 PPP2CB VASH1 RNASE1 RAMP2 TCEAL4 MAOA MIDEAS KDR PLSCR4 PITPNM2 CD109 CASP10 DAB2IP SOCS5 NOTCH4 DISP1 ABLIM3 KLHL5 RAI14 TSPAN6 LMCD1 SLC25A25 AFDN PSEN2 ZBTB10 MSX1 CARD6 TPM2 ITGA5 TIMP3 PALS1 TPRA1 FGD5 ACTN4 KBTBD2 MBNL2 ARHGAP23 SWT1 CYTH2 NECTIN3 FCHSD2 TRIO TPST2 PHACTR2 DACH1 CCN1 EGFL7 HES1 THSD7A DLC1 ARHGEF15 CNOT8 AGRN P3H3 FAM167B FAT4 FAM135A ICAM1 PDLIM1 MEIS1 TLE2 BAZ2B PRXL2A SERINC3 PLXND1 DOCK1 SLFN5 JUP NR2F2 NHLRC2 NID1 EPAS1 CTNND1 PTP4A3 SH3RF1 ZNF532 SMAD5 TMTC2 CLU LIMA1 HHEX MTARC2 PTPN14 PHLDB1 ANKS1A A4GALT BRD3 DUSP3 ATF3 FAM89A UNC13B AIG1 BMPR2 PDZD2 ARHGAP21 MMP28 MLKL JAM2 GARRE1 IL1R1 FER LZTS2 STRN3 CARHSP1 SH3D19 PLOD1 EPB41L2 CASKIN2 TEAD2 WFDC1 ZNF521 FCHO2 STK38L PKIG ECSCR WSCD1 SASH1 EFNB1 PALD1 CCNL2 GJD3 LRRC8A KIT DAB2 HAPLN3 SUN1 KALRN CD93 ACKR1 IFI44 FAM171A1 CSRP2 ARL13B MAN2C1 NIBAN2 CFH ITM2A TIE1 FGFR1 OAZ2 FBXO21 ARHGAP6 QDPR BAG3 EXT1 FAXDC2 PRRG1 ARRDC3 ATL2 MPDZ TRIB2 RNF144B SCCPDH JUN TCEAL9 APBB2 ARL15 FOS SNTB2 LUZP1 PPIC NDRG4 PPP1R13B RRAS GALNT18 KANK3 EHD2 EPHA2 MAP4K5 TK2 ARHGAP31 TCAF1 CCDC85B ICAM2 UBD PIK3C2B ABI2 NET1 SLCO1B1 KHDRBS3 CAMK2G EPN2 KIAA1671 BCL6B SOX13 MINDY2 MYCT1 VEZT NFIB ZDHHC9 AGAP1 PCDH12 SHC1 DAPK3 TCF4 CDC42BPA IFIT3 OAS3 EEF1AKMT1 HSPB8 WIPI1 MAP4K2 HMCN1 RAMP3 PRICKLE2 DOK4 CRK CTTN AMIGO2 LIMS2 PAWR PNKD DCHS1 SH2D3C HELZ2 RIMKLB FAM114A1 KLF3 PLVAP LPAR6 DOC2B ASPH PLK2 ARMCX2 HSPA12B EPB41L4A EFNB2 EVA1C LAMA5 RASGRP3 TXNIP CDC42EP1 CDC42EP4 RASAL2 USHBP1 MAFF RBFOX2 MEIS2 CEMIP2 KDM5B FARP1 MYO6 ZNF322 ERG CRTAP CLEC1A PTTG1IP RALA PTPRM FYCO1 OCLN NGRN TCF7L2 THBD PIK3R3 PCGF2 VGLL4 MMRN2 WWC2 KCTD3 PREX2 CACHD1 CD2AP LMBR1 SVIP HYAL1 EI24 ADAM15 ECE1 ARHGEF3 SELP SUSD4 FSTL1 MIGA1 OLFML2A ARHGAP5 LDOC1 NEK3 SGCE DST TRIOBP PRKCH ARPC1A CD200 TIMP1 ITPRID2 MECOM APP FOXF1 KIF1C TAL1 BEX3 CD24 RARRES2 STC2 THRA TSPAN4 IL33 ZCCHC14 SERPINB6 BCAM SPTBN1 TAMALIN OTUD7B CSGALNACT1 JCAD SLC40A1 CAV1 RSRP1 TINAGL1 ZDHHC17 CNN3 ABCG2 COL18A1 GNG11 TANC1 EFNA1 PON2 ZC3H12C LRRCC1 TGFBR2 NDST1 IGF1R SERPINE2 MAGI3 CRIM1 NPR1 IL13RA1 EHBP1 TRIP10 PLPP1 NCKAP1 DCBLD1 NAV1 FKBP1A RYK NBEA LAMB2 SPARCL1 BACE1 BEX1 IFI27 TNFRSF1A SLC12A2 ZNF618 RHOJ CCN2 PEAR1 NPR3 HPGD UGCG CAMKK2 RUNX1T1 CLDN5 NEDD4 STXBP6 CDK14 PGRMC1 PLCB3 TAOK2 STX12 CTDSP2 MDK C7 GNAQ LRCH1 ID3 BTBD3 PIAS3 UACA TGM2 SCARF1 MAP3K11 ENC1 AQP1 ASH1L CD34 KIAA0319L LOXL2 PROCR TRIM16 SGCB TPPP3 FZD8 MCAM KIDINS220 SPARC DLL4 RGS3 PRKD2 VWF DOCK4 SLC6A4 RASA4B STARD13 CTSO HECW2 RASSF8 NKTR BACE2 CHD7 EXOC3L1 CADPS2 ATN1 OSMR IFITM1 TLE1 MYO1C ZNF608 RIPOR1 PDLIM5 DYSF CDKN1C SYPL1 ICA1 HDAC7 LTBR DAAM1 ZBTB20 DUSP6 NRP1 NUAK1 ADCY4 C1S ITGA6 FCN3 GNA11 LIMCH1 RHOBTB1 NOTCH1 ZNF664 NOVA2 PLPP3 KIF13A PGM5 PLCB1 TMTC1 TEAD1 HTRA1 DGKE AFAP1L1 MYO10 LTBP1 FHL1 RHOB EML1 EXT2 IGFBP4 ZNF423 HRH1 SEMA7A HOXA5 USP46 TSPAN9 ADGRA2 CLIC5 GPRC5B ADGRF5 SOX4 MFAP3 SERPING1 ADIRF CAVIN3 SLFN13 TFPI HACE1 TSC22D1 DPY19L4 ENAH DPYSL3 SYNPO CLEC14A ETS2 NUMB CTBP2 SPTLC2 CPNE2 PLS3 ELAPOR2 PDE3B SHE MCC MTURN ID1 ANKRD40 TOGARAM1 RABGAP1 ZFYVE21 ARHGAP18 WASL RAB12 RBPMS NCKAP5 LDAF1 PXDN ZFP36L1 TSPAN13 RHOC TJP2 FADS1 RASIP1 PLCB4 CFL2 MCF2L NEDD4L PML MAST4 PKD2 IFIT2 FRY SH3BP4 PCDH1 GATA2 WWTR1 SETX CCDC152 NOCT ADGRG6 ATP11C NOSTRIN FSCN1 SAV1 LEPROT BCR FNDC3A RAPH1 OAS1 FZD4 MAPK11 ITGA1 DOCK9 TMTC3 TMEM150C ZNF260 HIPK2 ITGA3 CPD SLCO2A1 PALM VCAM1 AFAP1 FGD6 KITLG NR3C2 SPTAN1 PRPSAP1 GJA1 CDC42BPB ADAMTS1 FILIP1L HACD2 MAPK3 NYNRIN RELL1 PAPSS2 SPNS2 EGR1 CD1D MID2 YBX3 CCND1 PECAM1 NHERF2 ARFGEF3 EMP1 ADRB1 PDGFB MAP3K6 IL7R ARHGEF10 ENDOD1 GAS6 CDK2AP1 FOXP1 CLIC2 FLI1 LTC4S CD300LG KIFAP3 TNFRSF10D SETBP1 CNRIP1 CARD10 LRRK1 TWSG1 CASP7 HSPB1 SECTM1

Column: JEM_20230707_TableS5.xlsx-Fibroblasts-Fibroblasts
Genes (762): RECK TRAM2 MFAP2 PARD3 SGCB HIC1 STOM CCDC152 FAM8A1 VCAN GLT8D1 FADS2 PELO RARRES1 TPM1 CTSK ROCK2 KIF13A GOLM1 CLEC11A BMP1 PLEKHA5 IER5L KHDRBS3 ITSN1 RGS16 PTOV1 LTBP2 SETBP1 RALGPS2 PLS3 RND3 CKAP4 CNRIP1 MGP PLAT SPRY1 TCF12 SFTPC PAPSS2 HES1 FAT4 ADAMTS10 SELENBP1 ABL2 DPY19L4 STK3 IL6ST CFH LAMB2 CTNNAL1 RUNX1T1 LAMA4 MEIS1 ZDHHC9 KCTD11 DTWD1 TMEM47 FOXO3 TCAF1 ID3 PDGFRA FZD7 F2R SCARA3 OAT TWSG1 LOXL2 SLC2A10 DST WLS MMP2 ITIH5 DZIP1 HMCN1 AMOTL2 THBS1 C7 PRKD1 VCAM1 PTPRK GPX7 KITLG AFAP1 GGCX PDPN MYL9 CHRDL1 STEAP1 SEPTIN8 RHOB PDGFRB MCTP2 IL1R1 ZNF618 IFI44 SLIT3 SLC39A14 LIFR LTBP4 CLIC4 SRPX CTSF SLC39A13 HSPG2 SLCO3A1 CTDSP2 IGFBP4 SEMA3B DYNC2H1 TSPAN6 DES ARHGEF12 PBX1 FILIP1L LUM PGRMC1 FERMT2 MTARC2 CP PALM MAP4K3 PAPLN ACVRL1 ADAMTS12 INHBA TRIP6 STRN3 FKBP9 CASK MAP1B CRISPLD2 MAML2 ITGB5 EFNB2 PRELP PDZRN3 MAOA CYTH3 LZTS2 FSCN1 PRRC1 NUAK1 LAPTM4A FILIP1 EMP1 UBE2E3 IGFBP7 EPM2AIP1 AIG1 PGM3 PRRX1 AGRN MAOB RHOBTB3 PTPRS MAP1A ADIRF RAPGEF5 EPB41L2 ENC1 BAG2 CAV1 ANGPT1 NPDC1 WASL FAM228B CLMP AEBP1 PKIG HAS2 SERPINE2 EVA1B SNX33 FBLN5 MYO10 DCUN1D4 DENND2B PLTP SSPN SOX4 FHL2 ADAM12 MYO1C RAMP1 MEGF8 ACTA2 SERPINE1 PREX2 TUBA1A NFASC RIN2 SYNPO KIRREL1 PTPRF NECTIN3 SSX2IP HSPB8 PLA2R1 TRIP10 TNFRSF12A MORF4L2 GNG12 TNFAIP1 NRP1 MXRA8 LTBP1 DBN1 SOCS5 LHFPL6 TTC28 CPE TCEAL9 GNG11 RAB13 TEAD1 CPXM1 CHN1 SOCS3 ERRFI1 S100A16 TGM2 MAGED1 PTPN14 BMPR1A PPIC RILPL1 FKBP10 PDGFRL PFKM EFNB1 GAB1 RBPMS CGNL1 IRS1 EXT1 TPST1 FZD1 PXDN MYOF POSTN ITGA1 SERPINH1 NR4A1 LPL CD276 MYH10 BOC PHACTR2 BMP2 RRAS UBD MRTFB CPZ DIXDC1 YIPF2 GAS6 PTPRG IGF1R PTCH1 DNAJB4 COLEC11 ANGPTL2 MAP1LC3A ITPRIPL2 ISLR COL3A1 ZCCHC24 SPARC PLK2 GPX8 FMOD TIMP1 NBL1 PTPN13 COPZ2 CD34 DDAH2 PODN FNDC1 SLC16A1 NT5DC2 SEMA3C CAVIN1 BICC1 BACE2 MYL6B ECE1 CSGALNACT1 PCOLCE DPYSL3 FSTL3 USP53 EPAS1 ZNF608 LDOC1 JUN CDC42EP1 FN1 RNF19A SLC7A2 RAI14 DAG1 DLC1 FEZ1 FBLIM1 CAVIN2 MFGE8 CERCAM NFIA ZC2HC1A FIBIN TMEM39A CRIM1 COLEC12 RASAL2 SLC22A17 ZNF532 BTBD3 OBSL1 ITGA8 MPRIP BGN BNC2 SHC1 P3H1 SH3D19 COL1A1 EPDR1 ANTXR1 NDRG2 FAM114A1 ANGPTL4 IL33 KLF9 GSTM5 TCF4 ANK2 FSTL1 CAV2 CRTAP SVEP1 MMP14 EXTL2 CTTN HSPB1 TMT1A TMEM9 ZNF462 LMCD1 EPN2 SLC35F5 DSEL MDK LOX TCEAL4 DAAM2 PRDX4 LRP1 SH3GL1 IFT57 COL5A1 RAPH1 APBB2 PTGES LMO7 ACVR2A CDKN1C PLPP1 CCL2 RNASE4 YBX3 NID1 PEAK1 VCL PARVA TENT5A SPARCL1 NDN EFEMP2 FADS1 DCBLD1 SLC39A7 CRYBG3 COL16A1 ARMCX1 ABCC4 BDH2 SPTBN1 LUZP1 ADAMTS2 SDC4 EMP2 SLC16A2 NENF AGAP1 COL6A6 ATF3 HGF ZNF704 PHLDB1 NREP SYDE1 PRKAR2B MSRB3 CNN3 SLIT2 C1QTNF1 KDM5B APOE TRIM2 FYCO1 SLC66A3 TAGLN LRP6 FAM13A VGLL3 THY1 EFEMP1 C3 RCN1 BNIP3 PSD3 MMP23B ALDH1A3 TSC22D1 FOS JCHAIN GSN EPHX1 GLT8D2 C1S MORC4 CSRP2 YES1 YAP1 CCN1 COL4A2 MEGF6 POFUT2 GEM SSBP2 SERPINB6 SGCE PID1 FBLN2 ZBTB10 ZNF664 CLU GUCY1A1 KDELR3 MYLK CCN4 TMEM98 SGMS2 ROBO1 GUCY1B1 PCDH7 SFRP2 SYNE2 VSTM4 SFRP4 GFPT2 TMOD1 CXCL12 JCAD KCTD3 MAST4 SCARA5 MYC CNOT12 DSE OTUD7B SLC38A2 RUSC2 ARHGEF10 CHI3L1 GRK5 FGF7 SPATS2L PLAC9 CEBPD HOXA5 PCGF3 CPED1 EDNRA ZBTB20 ITGAV ARHGAP29 BACE1 NUCB2 ARHGAP5 SPRED1 PTMS OSMR CEP112 PRICKLE2 EHD2 TBX2 NBEAL1 PLPP3 C1QTNF5 IGFBP6 RARRES2 COL6A3 GJA1 TNS2 PMEPA1 CALU RYK PAM TNXB FNDC3B NCKAP1 TBX5 ECM2 ENPP2 ATN1 HS3ST3A1 PTK7 NFIC MAGED2 PCSK5 PLCB1 PLOD2 CFB P4HTM HLTF FNBP1L WWTR1 PDIA5 SULF1 ITM2C MRC2 ZNF322 SLC39A4 AFDN COL1A2 DCBLD2 ENG MYO1D SSC5D BMPR2 LRRC8A SLFN13 PPP1R12B NIBAN2 ARHGAP42 LTBP3 NDST1 MPDZ BEX3 FAT1 CDC42BPA TBX4 COL18A1 MOXD1 COL6A1 MEDAG B3GNT9 SRGAP1 OLFML1 UGDH ADAMTS1 EMILIN1 SLC12A4 CAMK2N1 IFT74 NR2F1 AASS PRKG1 ARHGAP21 RBFOX2 SH3RF1 SPON2 LAMC1 STON1 ENTPD7 SERPINF1 LIMA1 DPT TSPAN5 PHLDA1 P4HA2 ZCCHC14 VASN CACNA2D1 ADAMTS5 RAB34 COL6A2 PTK2 COL14A1 THBS3 GUCY1A2 CCDC71L OGN CHPF SEPTIN10 MEIS3 DDR2 GXYLT2 COL5A2 MYO1B PMP22 LAMA2 ID4 APP POGLUT2 ZFP36L1 CCN2 CTDSPL ADGRL2 TIMP3 SLC25A25 MFAP4 MXRA5 TCF7L2 PDLIM3 C1R TFPI PIEZO2 CETN3 ADGRA2 FARP1 BTG3 DLG5 SLC40A1 ASPH SMAD5 ABCA6 GAS1 SEMA5A RBP1 ARID5B RRAD SPSB1 ABI3BP THRA A4GALT CDK14 TNFAIP6 FLRT2 UNC5B CSF1 FBN1 SH3PXD2A RHOC COL12A1 PRSS23 ACVR1 SERPING1 FKBP7 FRMD6 TJP1 TCF21 TIMP2 RBMS3 RAB23 ZNF503 MANBAL OLFML3 COL6A5 PKD2 SDC2 PDE5A PKD1 MYO6 MTUS1 CAVIN3 CLCC1 NEXN BAG3 CTNNA1 IGF1 QSOX1 ENAH CTNND1 LIMCH1 PDLIM1 NEO1 THBS2 SPON1 HLX PRDX2 TPM2 P3H4 LPP FZD4 PHLDB2 TXNDC5 TBX3 TSPAN9 UBTD2 FBLN1 PALLD MICALL2 NFIX ARMCX2 HTRA1 RASL12 CCDC80 EVC DAB2 PROCR FAM171A1 DACT1 GPRC5B FAP EGR1 COL4A1 TNS1 DCN LAMB1 ARL3 CALD1 RRBP1 ANKRD50 HEG1 SMARCA1 IGFBP5 TSHZ1 PTPRM NR2F2 FHL1 KANK2 RASSF8 CRIP2 TMTC3 TMEM45A ARHGAP23 CSRP1 DKK3 TANC1 ZHX3 NFIB CAMSAP2 PDE8A LMOD1 UACA CDH11 BEX4 AXL ZNF395 OAZ2 P3H3 AMOTL1 ABI2 CDC42EP4 PTGFRN DOCK1 KDELR2 GNAI1 FGFR1 FKBP11 OLFML2B TGFBR3 SOD3 NPNT EGFR MBNL2 KIFAP3 MTMR2

Column: JEM_20230707_TableS5.xlsx-Macrophages_Monocytes-Macrophages_Monocytes
Genes (1319): CTBP2 SAMHD1 ADAM15 SLC25A37 MAN2B1 GSTP1 ARSB KCNK6 TLR6 RASAL2 ERO1A PIK3CB CD83 SKAP2 RNASEL SLC46A1 UBE2E2 MYOF LGALS3BP ADK ARAP1 MFSD1 CIPC SGPL1 CTNNA1 LY86 MBOAT1 KCNMA1 HTATIP2 FOLR2 EIF4EBP1 AP1S2 P2RY13 SYNGR2 TMEM140 SH3BP2 MAOA CLEC7A TRIO LGMN PAK1 PLEK SLC12A7 PARVG TTYH3 NANS SPINT1 BNIP3 AXL DYNLT1 TOM1 MPEG1 PDXK PAQR8 IQSEC2 ADGRE1 AP1AR IKBIP RARRES1 GUCY1B1 MFSD11 KYAT3 TMCC3 RTN1 MDM2 UNC13B ADPRH CXCL11 SPRED1 TMED7 G6PC3 MERTK NFE2L2 TMEM65 MPV17L2 EHHADH CYRIA BZW2 KCNE1 GNB4 SLC19A2 TRPM2 CLIC2 ERV3-1 CD86 RREB1 SLC39A11 HIGD1A FCGR2B SNX3 MRC1 GPR137B IFI44 SH3BGRL CHIT1 SWAP70 GSTO1 FBXO6 RNF217 CLCN4 PTAFR CRY2 MVB12A SGTB GCH1 IGFBP4 AP3S2 NAGLU CUL1 JOSD2 ZNF710 RNF130 PRDX3 ALPK1 CHMP4B HPS5 TBC1D4 P3H1 MCEMP1 MGST2 MOB1B CFD GNS SLC43A2 CTSD TMEM50B RIPK2 CNRIP1 PLXNB2 IDH1 HEBP1 SMS BLVRA ATG4C SAP30 SPHK2 AIF1 RASA4B TMEM33 PLEKHB2 PACSIN2 VDAC2 LDLRAD3 GALNS FCGR2A MLKL PFKFB2 TNFRSF21 VPS9D1 SLC16A3 IL10RA LUZP1 RBM47 PARM1 LTBR PLXNC1 SORBS3 MILR1 TGM2 DAB2 AMACR GSN TMEM38B NUS1 GPRC5B PTPRE APOBEC3B TTYH2 HEXA IL1B PNPLA2 OLFML3 NT5DC2 PSEN1 NDRG2 EPB41L2 LAP3 RAB30 LAMP2 ATG7 ZNF704 RNF13 CTSA RNASEK ECM1 MRPL24 PPME1 CXCL8 PEAK1 BAZ2B PLXNA1 LONRF3 TMEM170B PDLIM5 PECR G0S2 NDRG1 VPS35 NRROS RBMS1 ANKRD22 ATP6V1H TSPO DBNL NUB1 RIN2 ABI3 HSDL2 PLAUR FCGR1A SGSH CEBPB MINK1 EPB41L3 SLC29A3 VAMP5 SLC36A4 YIF1B TMEM37 UBAC1 IFI30 CASP6 IFIT2 CACUL1 PPARD HACD4 LAT2 PSTPIP2 PGD BACH1 IL18BP RASGRP3 IL18 CEPT1 RHOQ NCAM1 ADAM17 TMEM60 SEMA3C TOMM5 TMED5 ERLIN2 ARMC10 PARP3 RAB12 MVP TYMP TTL THBD SGK3 TCF4 G6PD CAMSAP2 AKR1B1 STIMATE C5AR1 KLF7 RALB PCYT1A GPR141 WDFY3 GSR FER MMP19 ANKS1A GNGT2 SLCO2B1 ADAMTSL4 RRAGC ABHD12 WFS1 SLC23A2 DAPK1 RNASE4 CCPG1 ME2 MYD88 RTL5 NIBAN2 ARHGEF11 BRI3 TRPV2 APOL4 ZSWIM6 GGA1 SREBF1 CD68 GRK3 DOCK5 DUSP3 TMEM176B DUSP1 ST3GAL6 FERMT3 TPCN2 SLC40A1 S100A8 ACP2 ANXA4 RAB32 RASGEF1B ATOX1 ACSS2 PROS1 PRKAR2B PLEKHM2 FUCA1 ANXA7 BMF SLC31A2 CEACAM3 IRF8 PGRMC1 FCGRT NPL SLC6A6 CARS1 GIMAP4 IFNLR1 TMEM144 AREG GGA2 ZDHHC14 VAPA SUMF1 KIF13A UCHL3 AGPAT2 NINJ1 DNASE1L1 BASP1 SRC GGCX NEK6 RDX LACC1 PYCARD NECTIN2 GNPTG ALCAM TMEM63A SLAMF8 ATP6V0A1 SORT1 TLR2 GPX4 NR1H3 SBF2 CD72 C2CD5 CTSK TRIM38 SLC15A3 PCYOX1 ADAP2 ACVR1B HMOX2 CLN5 SLC11A2 CLASP2 TCEAL9 CD300C TMEM192 CMKLR1 PEPD MTR WIPI1 CCR1 PLD3 CPPED1 SCN1B GAS7 NCKAP5L STX7 FLVCR2 RNASEH2B SLC35F6 SFXN3 FEZ2 ACSL1 FCAR GSAP FABP5 MTHFS GAS6 TCN2 CEBPD SETDB2 TREM2 GNAQ PSMB5 DENND1A FRMD4A ACBD5 CRYBG3 MARCO MGLL PLIN3 GSTZ1 UBTD1 CRK SIL1 TOLLIP LAMP1 LPIN2 P2RY12 MAG CDC42BPB PPARG PLA2G15 FTL SLC2A6 SERPINB10 NCEH1 DOCK4 MTCH2 ATP7A RTN4 RNH1 GPD1L ANPEP PTPN12 HPS3 FGD2 PACS2 ACADM SLC8B1 SLC12A9 COLEC12 PHACTR1 BCL2A1 CD163 SPI1 ITGAV GK NPC2 IL15 ASAH1 CTNS RSU1 WARS1 DSE FGD4 CLCN6 FPR1 RETN FIG4 GAA IRF7 HS1BP3 HACL2 EMP3 GPR155 SELENOS RAB5C TLR1 RHOU HK3 ARHGAP10 RNASET2 FH BAG3 CALHM2 LAMTOR2 CHI3L1 IRF5 LY96 LPL STAC3 PECAM1 OASL LYRM4 ARMCX1 IFT54 CXCL16 LAMTOR4 ICAM1 WWC2 PLOD1 PARP14 MMP14 MRPL15 APOBEC3A DENND5A ZDHHC21 TOR3A MEF2A ATP6V0B OGFRL1 POR CIMAP1B PLAU PLCB3 SUCNR1 MYO1E TMEM51 GNG10 WDFY4 ALDH2 LAMB2 PSEN2 OLR1 SYK SUMF2 S100A2 BTD CNIH4 DHRS1 NPEPL1 DNPEP IFNGR2 TMEM35B GAB1 PAPSS2 GNPDA1 TREML1 TRIM14 CAMK1 MEF2C LPCAT2 SERPINB1 BACE1 NUPR1 CTBS EREG BAK1 ARHGAP24 GYG1 HSD17B14 VMO1 FAM228B LHFPL2 JAML AGPAT3 GRINA CTSO CD40 NINJ2 PGAP6 SPIRE1 PFKFB3 SDC2 TREX1 LEPROT QKI THEMIS2 ANKRD9 GRN SRXN1 ACER3 CREG1 RGS10 MARCHF1 CERT1 TALDO1 DRAM2 PLXND1 ACAA2 ANG CHCHD10 GSTK1 ACBD6 ATP2C1 NBN LRRC8B NECAP2 FAM135A FLRT2 PRELID1 C2CD2L VSIG4 RMDN3 TM2D2 S100A6 LACTB TSPAN3 LGALS3 MNMIP1 BLTP3A ATP1B1 CTSH RAB20 RXRA UROD DTD1 PALLD TMEM86A SLC15A4 PSENEN PLD1 CD300LF RNF135 MTSS1 STX11 GASK1B NENF IFI35 ANO6 ZNF618 UBE2W PFDN2 YIPF1 CAMP SECTM1 SULF2 STX12 SCPEP1 CAPZA2 COLGALT1 SLC29A1 TMED1 PPT1 HTRA1 CTSC NEU1 ABR CD59 SFXN4 TNS1 TEP1 LAMTOR1 NQO2 ABHD16A CD300LD TKT EMILIN2 IFNAR2 LIPA MS4A4A VEGFB PLEKHO2 GLTP PRDX1 ARL8B KIAA0930 ANO10 SNX27 SLC44A1 ABCG1 IPMK SDHD CLCN7 LRRK2 NOD2 GCNT1 GLRX SSH3 CLMN IGF2R MFSD12 HTR7 ZFP90 APOC4 SIRPA SLC38A12 IFIT3 ZYX ATP9B CUEDC1 CCL3 DHRS7 TREML2 IL1RAP SLC27A1 CLEC5A SIGLEC1 STX3 DOP1B EFHD2 NRP2 ABI1 RNASE6 RASSF4 CLEC12A MCTP1 PYGL RAB31 TBC1D8 SLC1A3 ARL8A SEC14L1 SERPING1 LGALS8 PDHA1 EEF2K RAC1 SLC35F5 KLF4 WDR41 MX2 UNC93B1 ACO1 KCNMB1 ZMYND15 TAMALIN MNDA PEA15 OSBPL1A SH3RF3 LRP1 MAML3 ERP29 CIITA CARD16 TICAM2 SPR TSPAN33 UGP2 TPP1 HMGN3 SEPTIN8 CREB5 OAS1 LILRB4 TYROBP IFI44L FDX2 ANXA2 ADH5 SCAMP1 DERA F13A1 PLBD1 APOC1 ANXA5 MAP3K8 MSRB1 EXOC1 LXN SAMD9L PI4K2A ALDH3B1 RAB13 VAT1 SGK1 TUBB6 SCARB1 FCHO2 RENBP PLA2G2D TLCD2 TSPAN4 FAM8A1 LIMK2 ARSA HEATR5A PXDC1 PLA2G4A SAT2 CCL18 ECH1 TNS3 SLC31A1 AP2M1 ZFHX3 OSM IER3 GALNT1 FHAD1 MGST3 PKIB APP FAM20C CIAO2A TPD52L2 SDCBP CARD6 FAM13A ATF3 IRS2 LMO2 C3 JDP2 ATXN3 CD63 GUCY1A1 ITGAX DNASE2B NDUFS8 IL6R PRPS2 TNFSF13 ADIPOR2 ALOX5AP GANC SLC8A1 ENPP2 NAGPA CLEC4A RNF114 CRAT ITGAM KYNU PLA2G7 DOCK7 STAM2 EVI5 CTSB PIK3AP1 TSPAN14 NAPRT MAFF PRNP CPVL CLCN5 ITPRIPL2 GPD2 IFIT1 CAT DRAM1 NUDT16 STING1 ZDHHC7 HHEX TMEM106A MITF PGGT1B SNX18 ADA2 SLC43A3 WDR13 TIPE2 MMP9 TCEAL4 SPATS2L TRAK1 RCAN1 GPCPD1 FPR3 PPDPF ASPH RGS2 CYFIP1 MS4A7 HIPK2 SASH1 VWA8 CLEC6A GBA1 NCF1 SPG21 ENTPD1 MOSPD2 NFKBIE DNAJC5 TFEC ZEB2 FAHD1 BCL2L14 MROH1 SMIM20 CARD9 IGSF6 CFP ZBED1 TBXAS1 HERC5 SLC7A8 EEIG2 LYL1 SCARF1 POU2F2 DOK3 GPAT3 ADAM9 NFAM1 DPYSL2 PLXDC2 COMMD9 LTA4H METRNL ARRDC4 OSCAR CSTB ITGA5 CPM ADAM28 TMEM176A RNFT1 CYSTM1 ABCA3 SLC35E3 LACTB2 CSRNP2 REPIN1 ADAP1 SQOR DMXL2 RHBDF2 MTHFR TRAPPC11 MOCOS ATF5 HAVCR2 TEX2 NMI DYNC1I2 CNPY3 FTH1 SLC25A13 DDHD1 IFI6 NAIP SLC11A1 E2F6 NCKAP1L AP2A2 CTSL CD302 HERPUD1 VEGFA CKAP4 LIMA1 CD300A HCK SHTN1 ITSN1 FMNL2 SOCS6 TIMP2 ARFIP1 GNA11 HDAC5 SNX9 ATP6V1C1 MVD BAIAP2 CEBPA SMPDL3A C3AR1 REEP3 ARL11 NIT2 OTUD1 BLVRB TLR4 CCDC152 NFIL3 GLA IL1A HK2 SPATA6 NCF4 ARHGAP18 CCDC88A MGAT1 IFNGR1 GET1 MID2 RNF144B GNA15 YBX3 PLA2G12A DAP MANBA YIPF6 MKNK1 CNDP2 SLC37A2 ABCA1 GINM1 AKR1A1 HIP1 FRRS1 SCIN SLC7A7 NUDT14 HPCAL1 NOD1 SLC17A5 COPS7A SELENON VCAN ARHGAP31 FUOM RAB7A STOM C1QC VCF2 TTC7B P2RX7 ATRAID ETS2 BMP2K PPIF SPNS1 GCLC CLUH CSF1R CTTNBP2NL APOL6 SLC38A7 SOCS3 RRAGD TNFRSF12A ZFYVE16 ACTN1 LMBRD1 CPQ GLMP SIRT2 FNIP2 IRAK3 SDC3 ATG3 SNN CYTH4 APH1B HSBP1 NUDT5 BLNK BCKDHA SGPP1 PBX3 PADI2 CD9 FCER1G C1QA NAV1 IL17RA CD74 CERS6 ETHE1 ALDH3A2 ENTPD5 STARD8 AGAP3 KLHDC8B PINK1 IGSF8 SVBP SRGAP2 BHLHE41 PHLDA1 GALK2 GBE1 LY75 CDKN1A NLRP3 SLC38A6 TFEB EVA1B CLTC SOAT1 MPV17 SNX10 RAB1A VPS29 C1QB GPX1 GBP2 SPART LRRK1 TMBIM6 LIMK1 SERPINA1 JAK2 AGTRAP CTSS ACVRL1 TPCN1 GM2A PLEKHM1 APAF1 MSRA GAS2L1 STK3 OSBPL11 RILPL2 PTGER2 HAAO GAB2 MEGF9 MAFB MARCKS ATP6V0D1 IGFBP7 POLD4 FGL2 SCFD2 RALA SIGLEC11 TESK2 NFE2L3 PSME2 VAMP3 SEMA4A CASP1 WDR91 ATP6AP2 APOL2 ATP6V1D CD36 CD151 FMN1 ZNF516 ZNF277 NEIL2 SLC2A5 RGL1 IL4I1 PTGR2 MSR1 TCF7L2 NLN ATP13A3 BATF3 RAB11FIP5 ANTKMT HBEGF RP2 BLOC1S6 NAAA CP ACP5 UAP1L1 TNFSF13B CORO1B SNX8 TNFAIP2 SESTD1 LYN NICN1 ABL1 LITAF RRAS PPFIBP2 HPS1 IL1RN NEURL3 WDR81 GMFB UBD TXN RPS6KA4 GLUL ZFYVE21 GPNMB RUFY3 GPR84 NOTCH2 BMPR2 DUSP6 ATPSCKMT CHCHD6 ARRB1 PPA1 WDR45B PPP2CB CTSZ LYZ FKBP15 SLC18B1 HMOX1 GNPTAB ATP6V1F SESN3 TBC1D9 TIPE3 KMO MMP2 ALDH9A1 CLTA DNASE2 PLAC8 CD55 FES SLAMF7 STX6 ZNF703 CNTLN CSF3R TNFRSF1A APOE MX1 FAM89A NHLRC3 NPC1 CD93 ZNF200 TCIRG1 DIAPH2 TM6SF1 EAF1 EPN1 P2RX4 RELT MAN1C1 TGFBR1 ACAA1 AP2S1 HVCN1 PLOD3 EPS8 SNX24 PITPNA SLC66A1 CREBL2 SCARB2 FNDC3B DYNC1LI2 IFI27 PMP22 IDO1 PCBD1 COMMD10 LILRA4 IFNAR1 SAMD4A ARHGEF10L YWHAH GUSB DPYD RPL26L1 TLR5 LRRC25 FN1 PDCD1LG2 PON2 USP6NL INSIG1 CD4 CD80 P2RY6 QSOX1 TMBIM1 SIRPB2 HMGCL INF2 STAT6 CALHM6 SLC67A1 LST1 AHNAK2 M6PR PLA2G4C FABP4 S100A11 P4HA1 SOD2 CORO1C KCTD12 VPS13C ATP6V0E1 KCNQ1 ADGRE2 NMRAL1 FILIP1L TP53I11 ALAS1 TTC39B TMLHE AMDHD2 NAT9 PRCP CTNND1 ATP6AP1 FDX1 PRKCD GRB2 ATP6V1B2 RAPH1 CAMTA1 SCIMP CST3 CXCL10 CD109 NACC2 TBC1D2 HDDC2 SLAMF9 GPR34 HSD17B4 ICOSLG CXCL9 RGS18 SNX1 TGFBI FGR ITPK1 CCDC22 C2 CD14 MPP1 SLC39A1 LRP11 CSTA PLA1A PTGES2 ALDH1A1 NIN B4GALT5 YWHAG MTCH1 CAPG IL13RA1 NRIP1 NCF2 NPTN AP1B1 ATP1B3 ATP6V0C DBNDD2 CSF2RB TLR8 SPHK1 NUCB1 ADAMDEC1 SNX20 PLTP SDHB AOAH APCDD1 SNX2 UGDH HEXB PLEKHO1 SAT1 GALNT12

Column: JEM_20230707_TableS5.xlsx-Mast-Mast
Genes (590): PTGS1 ATP6V0A1 GPAT3 DST DDAH2 SERPINB6 KIF22 CAPG MAN2B1 HPGDS FCRL5 LAX1 HHIPL1 GLO1 CILK1 PDE4A ECM1 F11R SOWAHC NR4A2 SLC45A3 COPZ2 SYAP1 MAP1LC3A BEX4 CCNH KIF13B FOXO3 NDFIP2 UBE2Q2 SLC39A10 SLC39A3 STARD13 ACSL4 USP18 IFFO2 ARL5B CRACR2A SLC18A2 BASP1 AHR SMAD7 NMS MBNL3 MAML3 BHLHE40 SH2B3 GALC DAAM1 CASP6 GGT1 TMEM164 NCOA1 RAPGEF2 EXT1 CTTNBP2 NR4A3 ZBTB4 PPP3CA UNC13D ACVR1B SLC2A6 TP53BP1 RNF2 PIK3CB SEMA7A SLC25A30 IER3 ZNF521 BHLHE23 RPS6KA5 NUDT4 DPEP2 FCGR1A RHOBTB3 MCTP2 ZBTB20 ZNF704 NR4A1 ENPP4 ESAM PLD1 STON2 PTAFR TAL1 USPL1 CD82 FAM228B TSC22D1 ABCC5 SAV1 RGS2 ALS2 TEC BMPR1A RGS1 PAPSS2 ACVR1 RECK OVCA2 MLLT3 RAB44 SLC1A4 HLTF MLPH NFKBIZ FAR2 LAT ALDH1A1 CD274 DPP7 USP24 ST8SIA6 SORT1 CTSD ACSBG1 CLDN1 SFRP4 MED23 DHRS7 PODXL PHACTR2 NSMAF ADGRG5 ENPEP HYAL3 SYTL3 NAV1 SVIP NARF CCDC92 DACH1 PLXNC1 HS3ST1 CBFA2T3 PCF11 PCNX4 STAB1 ADCY3 PTGER3 TRIB2 CCND1 PAG1 TNFSF10 ANKRD27 GALNT4 NELL1 NSMCE1 XK MAOB SOCS7 FCRL3 RTL5 PHACTR4 CAMK1D NHSL3 CLIP4 BLVRA ATXN1 EGR3 COL14A1 PACC1 CCRL2 ALAS1 NR3C1 HDC KLRG1 WWC3 EDARADD TBC1D9B PLXNA2 EPDR1 BACE2 HEG1 CD300LD DDB2 PRNP SLC60A1 TP53BP2 GAL NCKAP1L ANXA4 FOSL2 TACC1 TCEAL9 AP1S3 USP33 CCNI PLAT ARHGAP25 CCDC88A GCSAML KIT RGS13 SLC44A2 PGAP4 NFKBID TSC22D2 INTS9 RAB27B TLE3 SLC38A8 PTK2B EPB41L1 SEPTIN10 ATP6AP1 PRIMPOL RHOH ARHGAP6 PAPSS1 NEDD9 PLXDC2 LIF STXBP5 CHD7 AFDN SIPA1L2 PRKCB ARHGEF6 ST14 KDM5B PRKCA PLCG2 SPARC RNF144A NXPE3 NTRK1 PRKAB1 MEIS2 HACD4 HS6ST1 STRBP SLC24A3 ELOVL7 SYNE2 CAVIN2 DNAJA4 FCER1A FLNB TMEM229B CTTNBP2NL IP6K1 ENPP3 USP25 ERF DBI ALOX5 GPR55 PER3 PLIN3 ABCC4 CREB3L2 PAFAH2 CYTH3 HS2ST1 CAMK2G KCNQ1 PAQR3 RHOJ NIBAN2 IL7 PAK3 HIF1A PMP22 TECR SCIN IL5RA XYLT1 WBP1L TENT5A ZBTB16 PLEKHA5 EIF2AK4 DENND11 TUBA8 TNS3 GADD45A CMA1 ITGA9 CD46 ANO1 FADS2 TXNIP ITM2C HSD17B12 HES1 TRAF5 SQSTM1 MIIP ITM2A CD22 ZEB2 SEPTIN8 CD200R1 ASAP2 SPECC1 CD84 MACO1 BAG3 GRAP2 CNRIP1 GALNT2 SLC46A3 TUBA1A ITPR1 MLEC EHD4 ASRGL1 BMP2K SYPL1 TRIM24 SIPA1L1 PKIG PSME4 OCRL SLC2A3 CNST IKZF3 ACOT7 NFE2L1 ACER3 CLINT1 ACP5 MITF PTGS2 NEK7 TFDP2 MTHFD2 TCN2 SH3PXD2A KDM6B ARHGEF12 RREB1 AMFR PIK3R6 CPEB4 TAB3 CCP110 ZNRF1 AGL SMARCA1 GPR65 TNFRSF8 MYO5A POLR1F ZC3H12A AGAP1 SLC43A3 MYB FAM43A RAP1GAP2 SCCPDH FGGY KIF16B NDST2 HBS1L SCN9A FMN1 PCNX1 TESPA1 MYO1D PLCB2 CD63 IL9R MTHFD1 STX3 HPS4 HPGD RHBDD2 ZDHHC14 TAMALIN RRAD TLCD4 TMEM62 VWA5A MANBA NHSL2 VEGFA TRAF1 ATN1 PTP4A1 ATP8B4 ST3GAL3 BMPR2 GNPNAT1 IL13 CXXC5 INPP4B ALPK2 TSPYL2 SMIM3 CHN2 MS4A2 LPCAT2 TRIO CDK19 UBA7 BEX3 PABPC4 RBKS FAM110A CD69 CREB5 MCTP1 HYI ALOX5AP CST7 PDE3B BTK EXTL3 ZNF664 NCAPH PHKA2 INHBA ZBTB47 LTC4S HMGCS1 ICAM1 AGAP3 UNC13B CSF1 SAXO6 NLRC3 SPTBN1 SUSD1 PPFIBP2 ADCYAP1 DOCK9 CSNK2A2 LMO4 CDH23 PDE3A SDCCAG8 IRAK3 ST7 TMEM245 LMNA INKA1 CHRNE CTNNBL1 SLK MRPL16 RAB37 GSE1 RBM17 KIF3A LDB2 ENTPD3 PEF1 LYL1 FOXP1 FECH SERINC5 EGR1 TTC7B DHRS9 RCAN1 LAT2 PIK3CA SKIL RGS18 CST3 PTPRB EMILIN2 FADS1 STAP1 SGSM2 APOBEC3C ABCC1 PADI2 HARS1 SMARCAL1 MYBPHL STK26 TBC1D14 CFAP36 RNF11 EVPL GNPTAB ANKRD33B ATP2A3 MAST4 BRD3 TET2 GSTM5 EEFSEC ZNF503 KCNE3 MRGPRX1 ANTXR2 SLC66A2 NEK6 SAMSN1 BTBD7 DLG3 SLC16A14 ELL2 MTUS1 NRP1 DYNC2H1 RTF2 ENDOD1 VCL ZMYND8 CD300C CHKA TPM1 RAC2 GATA1 GSTM3 UNC119B ITGB7 TIMP1 IL33R PRKAG2 GADD45B LAMA4 DAPK1 CLU UBE2E3 DPY19L1 DUSP10 SYTL2 TIPARP GNB5 MMP25 TTC39B SLC36A1 PIK3C2B SIGLEC6 DNAJC10 PRSS57 TMEM242 GDF15 GSTP1 PHTF2 DRD2 ELOVL6 TMEM154 LRRC75B P2RX1 FANCE DENND4C CAVIN1 SMYD2 ANKRD28 KRT23 UBASH3B KANK2 CALCOCO2 DSTYK CHSY1 IKZF2 ADARB1 CHST12 SPRED1 RBBP8 PAM GPR141 P2RY14 ITPRID2 CMAS MAPK6 SWAP70 SYNGR1 GATA2 WDR46 JADE2 DUSP6 WDR77 EBI3 DNAJB1 CPA3 PRDM8 OSGIN2 ESYT1 ARID5B CENPC TSPAN2 FOSB CEP68 SH3RF1 RAB11FIP5 LANCL2 MET DNAJB4 LXN GNAL GNAQ USP11

Column: JEM_20230707_TableS5.xlsx-Neutrophils-Neutrophils
Genes (417): IL1B CYTH4 BTN3A1 CD274 XAF1 JAK2 RARA ZFAND3 IFITM1 KLHL2 VASP ARRDC4 MAFF RIPOR2 IL18BP EFHD2 S100A9 IRF7 TAF7 RNF130 DEDD2 TSPAN33 BACH1 UBE2B PDE4B ALPK1 SIGLEC14 SEMA4A ARL11 STX11 CD59 PDLIM7 FCHO2 CLEC4D IL1R2 SAMD9L CSF2RB IL13RA1 CD300A SNX20 CKAP4 DNTTIP2 ANKRD22 TXNIP PTAFR SAMSN1 SEC62 RGS19 LILRA5 SLK LAT2 LYN AIM2 RBM47 ADAM8 AGTPBP1 TAP2 RERE PELI1 PIAS1 ALOX5AP ABCA1 R3HDM4 APOL2 QPCT PLCB2 FNIP1 SERPINB1 FYB1 SSH2 PSTPIP2 FPR1 MED25 SOD2 TOM1 MEGF9 YPEL3 PIK3R5 GABARAPL1 ELL CEP19 DHX58 TNFRSF1A PGS1 LRRK2 SLC35E3 RNF19B IL6R MYD88 FCGR1A CAMP ARHGAP9 TMEM140 TRAFD1 DDX60L MDM2 MXD1 FCGR2B LBR CFD CD9 SAT1 BCL2A1 SLA NLRC5 ATG3 EGR3 NT5C3A ARHGAP25 RNF149 GCA SAMD9 HOPX RNF24 RASSF2 GPR84 LTB4R DENND3 NCF4 GALC IRF2 FGR C3AR1 NBN RNASE6 ZDHHC18 IRF9 TLR8 RELA MMP25 SEC14L1 PACSIN2 C5AR1 FBXL5 STAT2 DGAT2 FCGR2A ANKRD13A TRIM22 SNN SYTL3 TRPM2 SBNO2 PTPRE SLC12A6 SPI1 SP110 TALDO1 CGAS GLIPR2 CIMAP1B CYRIA RNF145 AFF1 PTGS2 OGFRL1 GPR141 ANXA3 XPO6 BRWD3 GK ISG20 HK2 GPSM3 RNF13 PADI4 NAMPT IRF1 PLBD1 TAGAP RUBCNL SORL1 EHD1 WARS1 MTMR3 TANK PGD ADIPOR1 KCNJ15 TRANK1 SLC11A1 IL1RAP RGS2 RABGEF1 TLR4 SNX10 VHL PLA2G4C CREBRF ANTXR2 JAML RAB11FIP4 IFIH1 ARG2 SIGLEC11 NUMB PTK2B FNDC3B GAB2 TNFRSF10A STEAP4 GRINA ARHGEF2 SIPA1L2 IL1RN RHBDF2 POLR2D ELOVL5 NIBAN1 IL17RA ZNF267 TREML2 KCNJ2 SLC25A37 N4BP1 RIGI SLC16A3 AGK STAT5B VCAN SDE2 FFAR2 PRKCD BLTP1 ARRDC2 PAK1 MSRB1 TYROBP IGSF6 VCL NPL SLC40A1 DMXL2 CD177 SLC31A2 LCP2 RIPK2 OSM IGF2R PBX2 GBP6 NCF1 PI16 UPP1 CXCR1 GSN SIRPB2 MEFV FRY S100A8 APOBEC3B IFNGR1 ANXA11 APOBR CFP BCL3 PYGL CFLAR LAMP2 CXCL8 TLR6 LMTK2 ACSL1 SENP2 IVNS1ABP BID PLEKHG3 LIMK2 TIFA ICAM3 CLEC4A USP32 ZFYVE26 CASP1 IL1R1 TMEM154 CREB5 FBRS NMI NCF2 NFAM1 IPCEF1 ARHGAP26 WDFY3 DTX3L IFIT3 RFLNB TRIB1 SELL P2RY13 PLEK PARP9 EPSTI1 ST3GAL4 GNG2 SLC43A2 LFNG NBEAL2 KDM6B ITGA5 PTX3 DDIT3 ARAP1 MARCKS ERO1A RHOH PRKAB1 RRAGD EMB ERO1B LPCAT2 BRI3 CEBPB TLR1 PIK3CB CMTR1 MSL1 DOCK5 IDO1 ISG15 SERPINA1 MGAM DAPK1 RICTOR BCL6 GBP2 PIK3AP1 BORCS7 USP15 SMAP2 TSC22D4 MX1 FAS HERC3 IQSEC1 GLRX LITAF CD14 ICAM1 IFI30 MAP1LC3A CYSTM1 LTB IFNGR2 TUT7 SUSD6 TNFAIP2 RALB PTPN12 LMNB1 ATF6 MNDA HCK GLUL ABTB1 ATP13A3 TM6SF1 SYK SELPLG EIF4E3 LST1 HTRA2 ABHD2 LACTB PITPNA GPR65 TRIM5 STN1 NABP1 CXCR2 CRISPLD2 DUSP6 FTH1 ZNFX1 HERC5 FES PXN CEP85L STAC3 ELF4 STX3 CCRL2 APOL6 MMP9 ALPL UBR2 RAF1 IFIT1 RGS18 WBP1L MAP4K4 TNFAIP6 TMEM71 IRAK3 TRIM24 PHF1 TLR2 SLC35A5 CSF3R HELZ2 IFIT2 PPP1R35 CASS4 PLAUR CCPG1 PATL1 MX2 SCARF1 G0S2 MORC3 NAIP OASL SECTM1 DAPP1 NFKBIZ PARP14 CLEC4E
